Source: Rummagene, which extracts columns of genes from supplementary tables. Genes are given as human symbols even where the study used another organism, and not in the table's order.

Genes (381): ABCA1, ABCC3, ABL1, ACACA, ACE, ACHE, ADA, ADH1A, ADH7, ADK, ADORA1, ADORA2A, ADORA2B, ADORA3, ADRA1A, ADRA2A, ADRB1, ADRB2, AGT, AHR, AKR1B1, AKR1C1, AKT1, ALDH2, ALK, ALOX15, ALOX5, ALOX5AP, ANAPC1, ANPEP, APEX1, APP, AR, ARF1, ARHGEF1, ATM, ATR, AURKA, AURKB, AVPR1A, AVPR2, BACE1, BCL2, BCL2L1, BIRC5, BLM, BMPR1A, BRAF, BRD4, BTK, CA1, CA2, CA7, CALM1, CAMKK1, CAMKK2, CAPN1, CASP1, CASP3, CASR, CCKBR, CCL2, CCR5, CDA, CDC42, CDC7, CDK1, CDK2, CDK4, CDK7, CDK9, CENPE, CERS1, CETP, CFTR, CHEK1, CHEK2, CHRM1, CHRNA3, CHRNA7, CLCN2, CLK1, CNR1, CNR2, COMT, COX10, CPA1, CSF1R, CSNK1A1, CTSB, CTSK, CTSL, CXCR1, CXCR2, CXCR4, CYP19A1, CYP1A2, CYP2C9, CYP2D6, CYP3A4, CYP51A1, CYSLTR1, DDC, DDR1, DGAT1, DHFR, DHODH, DNMT1, DPP4, DPYD, DRD1, DRD2, DRD3, DRD4, DYRK1A, EDNRA, EGFR, EHMT2, ELANE, ERBB2, ERN1, ESR1, EWSR1, F10, FAAH, FAS, FCGR1A, FDPS, FFAR1, FGF2, FLT1, FLT3, FLT4, GAA, GABRA1, GALK1, GAPDH, GBF1, GCK, GH1, GLS, GPR119, GRIN2A, GRM1, GRM2, GRM5, GSK3B, GSS, GSTP1, GUCY1A2, HAT1, HCAR2, HCRTR1, HDAC1, HDAC2, HDAC6, HDAC8, HIF1A, HK1, HK2, HMGCR, HPD, HPGD, HPRT1, HRH1, HRH2, HSP90AB1, HSPA2, HTR1A, HTR1B, HTR1D, HTR2A, HTR2C, HTR3A, HTR4, ICAM1, IDH1, IDO1, IKBKB, IKBKE, IL2, IMPDH1, INPPL1, IRAK1, ITK, JAK1, JAK2, JARID2, KCNH2, KCNQ1, KDR, KIF11, KIT, LAP3, LCK, LIMK1, LPAR1, LRRK2, LTA4H, MAOA, MAOB, MAP1LC3A, MAP2K1, MAP2K5, MAP3K5, MAP3K7, MAP3K8, MAPK11, MAPK14, MAPK7, MAPK8, MCL1, MDM2, MDM4, MET, MGLL, MGMT, MMP1, MMP13, MMP2, MPL, MT-CO1, MTNR1A, MTOR, MYC, MYH2, MYH7, NAE1, NAMPT, NDUFAF1, NFE2L3, NFKB1, NISCH, NKAIN1, NOS2, NOS3, NOTCH1, NPC1L1, NR1D1, NR1I2, NR1I3, NR3C1, NR3C2, NR5A1, NSMAF, NTRK1, ODC1, OPRD1, OPRK1, OPRL1, OPRM1, P2RX3, P2RX7, P2RY12, PADI1, PAK1, PAK4, PARP1, PCK1, PDE10A, PDE2A, PDE3A, PDE4A, PDE5A, PDGFRA, PDGFRB, PDK2, PDPK1, PFKFB2, PGR, PIK3CA, PIK3CB, PIK3CD, PIK3CG, PIKFYVE, PIM1, PIM3, PKM, PLA2G5, PLCG1, PLK1, PNP, POLR2A, PPARA, PPARD, PPARG, PPP1CA, PRDX1, PRKAA1, PRKCA, PRKCB, PRKDC, PSMD1, PTGDR, PTGDR2, PTGS1, PTGS2, PTK2, PTK6, PTP4A1, PTPN11, PYGL, RAC1, RARA, RARB, RARG, RASAL1, RIPK1, ROCK1, ROCK2, RORB, RPS6KA1, RPS6KB1, RRM1, RRM2, RXRA, S1PR1, SCD, SCN10A, SCN2A, SCN5A, SCN9A, SCNN1D, SERPINE1, SGK1, SHH, SIGMAR1, SIRT1, SIRT2, SLC16A1, SLC18A2, SLC6A1, SLC6A3, SLC6A4, SLC6A9, SMO, SPHK1, SPHK2, SRC, SRD5A1, SSTR1, SSTR4, STAT3, SYK, TACR1, TACR2, TACR3, TBXA2R, TEK, TERT, TLR4, TLR7, TNF, TNK2, TNKS, TOP1, TOP2A, TOP2B, TP53, TPO, TPSAB1, TRHR, TRIO, TRPV1, TRPV4, TTK, TUBB, TXNRD1, TYK2, TYMS, USP10, USP2, VDR, VEGFA, VKORC1, WEE1, WNT1, WNT5A, XDH, XIAP, XRCC1
Column: 12967_2017_1197_MOESM2_ESM.xlsx-familial_gastric-SB_mhdgc-1-target; 12967_2017_1197_MOESM2_ESM.xlsx-sporadic_gastric-SB_msgc-1-target
Caption: at the maximum concentration of compound tested (MAXR) as a measure of compound efficacy; (**2**)  Additional file 2: Table S2. Quantitative high-through put drug screening using MIPE Oncology 4.0 library in hereditary c.delA1380 CDH1 SB.mhdgc-1 and sporadic SB.msgc-1 cells

Paper: PMC5412046
